Paper: PMC8264587
Source: Rummagene, which extracts columns of genes from supplementary tables. Genes are given as human symbols even where the study used another organism, and not in the table's order.

Column: fcimb-11-677999.nxml--Name
Caption: quantified circulating immune mediators in serum using a mouse Proteome Profile Array ( Figures **2**)  Cytokines affected during early infection with pathogenic and non-pathogenic Leptospira in comparison with controlCYTOKINESIFN-γTNF-αIL-1αIL-1βIL-1raIL-2IL-3IL-4IL-5IL-6IL-7IL-10IL-12p70IL-13IL-16IL-17aIL-18IL-23IL-27
Genes (11): IL2, IL5, IL10, IL4, IL1RN, IL27, IL7, IL3, IL18, IL13, IL6
